Paper: PMC13299592 (part 4 of 4)
Gene lists read by software from the paper's tables and supplementary files (Rummagene). Names were converted to human gene symbols, whatever the organism studied; row order is not kept.

Column: elife-108128-supp4.xlsx-RCC4-Gene_names; elife-108128-supp4.xlsx-RCC4-Gene_names
Genes (770): AAR2 AARS1 ABCB1 ABCC4 ABCF1 ABCF2 ABHD14B ABTB3 ACACA ACADM ACIN1 ACLY ACOT6 ACSL4 ACTG2 ACTL6A ACTN1 ACTR10 ACTR1A ADAR ADH5 ADK AGFG1 AGK AHCY AHNAK AIMP1 AK2 AKAP11 AKAP12 AKR1B1 ALCAM ALDH16A1 ALDH1A1 ALDH7A1 ALDOC AMBRA1 ANKFY1 ANKRD17 ANO10 ANXA2 AP1M1 AP2A1 AP2B1 AP3B1 AP3D1 APEX1 APRT AQR ARCN1 ARFGAP1 ARFIP1 ARHGAP1 ARHGAP29 ARHGEF1 ARHGEF10 ARHGEF2 ARID1A ARPC3 ARPP19 ARSB ASNS ASPH ASS1 ATIC ATP5F1A ATP6AP1 ATP6V0C ATP6V1A ATXN10 ATXN2L BABAM1 BAG3 BAG6 BAX BCAR1 BCAS3 BCL11B BCL2L13 BIN1 BIRC6 BLVRB BMP2K BMS1 BNIP3 BOP1 BPHL C1QL1 C2CD2 CAD CALD1 CANX CAPS CASC3 CASP3 CASZ1 CC2D1B CCDC47 CCDC82 CCNK CCT2 CCT4 CCT5 CCT7 CD276 CD2BP2 CD44 CDCP1 CDK1 CDK2 CDK5 CDK6 CDK8 CDV3 CELF1 CHAF1B CHORDC1 CLASP2 CLIC1 CLIC4 CLPTM1 CLTC CNIH1 CNN3 COBLL1 COMT COMTD1 COPA COPE COPG1 COPS6 CORO1B CPSF1 CPSF3 CPT2 CREB1 CRYZ CS CSDE1 CSE1L CSRP1 CSTB CSTF2 CTCF CTNNA1 CTNNB1 CTNND1 CTSA CTSD CUL2 CUL4B CYB5R3 CYB5R4 CYP1B1 CYP20A1 DAP DBNL DCAF13 DCTN1 DCTN4 DDX1 DDX39A DDX41 DDX42 DDX5 DDX56 DEK DIDO1 DKC1 DLD DNAJA1 DNAJB11 DNAJC10 DNMT1 DNTTIP2 DPYSL2 DPYSL3 DSCC1 DSG2 DTD1 DYNC1H1 DYNC1I2 DYSF EDC4 EEF1D EEF1G EEF2 EFTUD2 EGFR EHD1 EHD4 EIF2A EIF2B1 EIF2B5 EIF2S2 EIF3A EIF3B EIF3D EIF3I EIF4A1 EIF4B EIF4EBP1 EIF4G2 EIF5B EML4 ENAH ENO1 ENO3 ENPP4 EPAS1 EPRS1 EPS15L1 EPS8L2 ERAP1 ERBIN ERCC6 ERGIC1 ERO1A ESF1 ESYT1 ESYT2 ETHE1 EWSR1 EXOC1 FAF1 FAM120B FAM120C FAM89B FARP1 FARSA FAS FASN FAT1 FBL FBXL19 FEN1 FERMT2 FKBP4 FLNA FLNB FLNC FMNL2 FN1 FRYL FSCN1 FTSJ3 FUBP1 FXR1 GAA GALNT2 GALNT7 GANAB GAPDH GART GCDH GCN1 GDI1 GFUS GLB1 GLDC GLOD4 GLS GLYR1 GMFB GMFG GNB2 GNE GNL3 GNS GOLGA5 GOLGB1 GOLM2 GOPC GOT2 GPI GPRC5A GPRIN1 GPX1 GPX8 GRWD1 H6PD HABP4 HADHA HAGH HARS1 HCCS HDAC1 HDAC4 HDHD5 HEATR1 HEBP1 HECTD1 HIBADH HK1 HLA-A HMBS HMOX1 HNRNPA1 HNRNPA2B1 HNRNPH2 HNRNPH3 HNRNPR HNRNPU HPCAL1 HPRT1 HSD17B10 HSD17B4 HSP90AA1 HSP90AB1 HSP90B1 HSPA4 HSPA5 HSPB1 HSPH1 HUWE1 IAH1 IARS2 ICA1L IFITM3 IGF1R IGFBP7 IK IL17RA IL6ST IMMT IMPA1 INPPL1 IPO5 IPO7 IPO9 IQGAP1 IRAK1 IREB2 IRS2 ITGA3 ITGAV ITGB1 ITGB3 JCAD JUP KARS1 KATNB1 KDM1A KIAA1671 KIF20B KPNB1 KRAS L1CAM LACTB LAMB1 LAMC1 LAP3 LARS1 LASP1 LCP1 LDHA LDHB LETM1 LIMA1 LMAN2 LMCD1 LMF2 LMNA LNPEP LOXL2 LPP LRP1 LRRC40 LRRC8D LRRFIP1 LSM2 LTA4H MACF1 MACROH2A1 MAP1B MAP2K3 MAP2K4 MAP4 MAP7D1 MAPK1 MAPK12 MAPK3 MAPKAPK2 MASTL MAVS MBNL3 MBOAT7 MCCC1 MCCC2 MCM3 MCM3AP MCM4 MCM7 MCOLN1 ME2 MEAK7 MEF2D MET METAP1 METTL1 METTL13 MFN2 MICAL1 MICAL3 MICU2 MNAT1 MOGS MPI MPRIP MPST MRPL12 MRPL44 MRTFB MRTO4 MT-CO1 MTCH2 MTCL1 MTHFD1 MTNAP1 MTOR MTREX MTX2 MVP MYBBP1A MYH10 MYL6 MYL9 MYLK MYOF NAA15 NANP NANS NAP1L1 NCAPH NCKAP1 NDRG1 NDUFB11 NDUFS1 NEK9 NEU1 NHEJ1 NKRF NLE1 NME7 NMRAL1 NNT NOL6 NONO NOP2 NOP56 NPC1 NPEPPS NPTN NRDC NRIP1 NUB1 NUDT19 NUDT2 NUMB NUP153 NUP155 NUP214 NUP50 NUP88 NVL OGA OGDH OGFOD1 ORC4 OTULIN P3H1 P3H2 P4HA1 P4HA2 P4HB PABPC1 PACS1 PAFAH1B1 PAFAH1B3 PAK1 PALM2AKAP2 PALS1 PAPLN PAPSS2 PARD3 PARK7 PARP1 PBXIP1 PCYOX1 PDCD10 PDCD11 PDCD6 PDCD6IP PDHB PDHX PDIA3 PDIA4 PDLIM1 PDP1 PDPR PDS5A PDXK PEBP1 PEG10 PELO PELP1 PEPD PFAS PGAM1 PGAP4 PGD PGK1 PHF23 PHF3 PHLDB2 PICALM PIGK PIK3C3 PIN4 PITPNB PKM PLBD2 PLCB3 PLCG1 PLEC PLEKHA2 PLIN3 PLS3 PLXNB2 PM20D2 PNPLA6 POFUT1 POGLUT2 POGLUT3 POLD3 POLR1A POU2F1 PPIL1 PPME1 PPP1CA PPP1CB PPP1R13L PPP1R7 PPP2R1A PPP6R3 PRDX6 PRKAR1A PRKCI PRKCSH PRKDC PRP4K PRPF18 PRPS2 PRRC2C PSAT1 PSMA1 PSMC2 PSMC3 PSMC5 PSMD1 PSMD14 PSME1 PSPC1 PTPN13 PTPN14 PTPN23 PTPRD PXN PYGB QDPR QPCTL RAB11FIP1 RAC1 RACK1 RAD23B RANBP2 RANGAP1 RAP1B RASA1 RBBP4 RBM3 RBM4 RBMS3 RCN1 RECQL5 RELCH RHBDD1 RIC8A RNF114 RNF169 RNPS1 ROCK1 ROCK2 RPA2 RPF2 RPL27 RPL9 RPLP0 RPN2 RPRD2 RPS14 RPS18 RPS27 RPUSD1 RRAGC RRM1 RRP12 RUNX2 S100A6 SAE1 SAMM50 SCAF4 SCAPER SCFD1 SDAD1 SDCBP SDHA SEC23A SEC23B SEC23IP SEC24D SEC63 SEH1L SEMA7A SENP3 SEPHS1 SERPINH1 SET SETDB1 SF3A3 SF3B1 SF3B2 SF3B4 SFPQ SHKBP1 SHMT2 SKP1 SLC25A1 SLC38A10 SMARCA4 SMC4 SMG9 SNX9 SON SPAG9 SPATS2L SPINDOC SPTBN1 SQOR SQSTM1 SREK1 SRP72 SRPK1 SRRT SRSF7 STAT2 STIL STIP1 STK26 STK38 STMN1 STRADA STUB1 STX12 STX3 STXBP2 SUDS3 SUGP2 SUN2 SYNCRIP SYNE2 SYNM TAGLN TAGLN2 TBC1D10B TCAF1 TCF20 TES TEX264 TFRC TGM2 THBS1 TJP1 TK1 TKT TLN1 TM9SF3 TM9SF4 TMEM115 TMEM87A TNPO1 TNPO2 TNS1 TOLLIP TOM1 TOMM34 TOP2A TOP3B TP53BP1 TP53BP2 TPP1 TPP2 TPT1 TRA2B TRAF3IP2 TRAP1 TRIM28 TRIO TSFM TSLIG3B TSPO TSR1 TUBA8 TUBB3 TUBB6 TUFM TXNDC5 TXNIP TXNL1 U2AF2 U2SURP UBA1 UBAP2L UBE2I UBE2L3 UBE2Z UBQLN1 UBQLN4 UGT1A9 UHRF1 UROD USE1 USO1 USP14 USP24 USP28 USP42 USP5 USP9X VARS1 VARS2 VCL VCP VIM VPS35 WARS2 WDR26 WDR3 WDR43 WDR74 WDR75 WDR82 XPO5 XRCC5 XRN2 YBX1 YDJC YIF1B YWHAH YY1 ZFR ZNF114 ZNF207 ZNF281 ZNF326 ZNF462 ZNF638 ZSCAN29 ZYX ZZZ3
